Paper: PMC12733338
Source: Rummagene, which extracts columns of genes from supplementary tables. Genes are given as human symbols even where the study used another organism, and not in the table's order.

Column: ijms-26-12062.nxml-Table_3-Primer_Name
Genes (8): EIF2AK2, GAPDH, IFIT1, IFIT2, IFIT3, IFIT5, OAS1, OAS2
